Paper: PMC8807358
Gene lists read by software from the paper's tables and supplementary files (Rummagene). Names were converted to human gene symbols, whatever the organism studied; row order is not kept.

Column: MOL2-16-795.nxml--Targets
Caption: (biotin‐labeled GFP as negative control), such as TAF15, LIN28A, FUSIP1, HNRNPH2, and GSTO1 (Table **3**)  Potential miR205HG interacting proteins identified by RNA pull‐down/MS. PSM, peptide‐spectrum match; AAs, amino acid length; GFP: spectral counts of proteins in GFP transcript group; miR205HG: spectral counts of proteins in miR205HG group; Change index = (∑(miR205HG PSM) × 100)/(∑(GFP PSM) × AAs), showing the relative enrichment of peptides in MS#1TAF15LIN28AFUSIP1HNRNPH2GSTO1SRSF1RBM4YB1AUF1LIN28BDPM1HuRSIRT1PCH2SRSF9SLM2HNRNPH1EZH2BMI1ZEB1SMAD2PTBLRPPRC
Genes (19): MMP1, HNRNPA0, IL1B, FAM3D, SPARC, COL5A1, IL1RN, MYH11, SPINK5, BGN, SPP1, MMP3, GAPDH, ICAM1, COL10A1, LAMC2, IL32, SLURP1, FAM3B

Column: MOL2-16-795.nxml--Protein
Genes (21): TAF15, SRSF1, BMI1, LIN28B, SIRT1, HNRNPD, RBM4, PTBP1, SMAD2, SRSF10, ZEB1, LRPPRC, LIN28A, HNRNPH1, DPM1, SRSF9, KHDRBS3, GSTO1, EZH2, YBX1, HNRNPH2
